Paper: PMC4417245
Source: Rummagene, which extracts columns of genes from supplementary tables. Genes are given as human symbols even where the study used another organism, and not in the table's order.

Column: 12885_2015_Article_1270.pdf-2-DR4
Genes (6): MYC, NR1H4, CLOCK, PTPN12, RASA1, SMYD3

Column: 12885_2015_Article_1270.pdf-4-DNMT-1
Genes (5): CDK6, MAP3K8, MCL1, MBD2, GRB2
